Paper: PMC12466398
Source: Rummagene, which extracts columns of genes from supplementary tables. Genes are given as human symbols even where the study used another organism, and not in the table's order.

Column: animals-15-02667.nxml-Table_5-Gene_Symbol
Genes (8): ADGRE1 CCDC66 CMKLR1 FHAD1 MMP15 MRPL15 SCAPER ZNF667
